Paper: PMC9307628
Source: Rummagene, which extracts columns of genes from supplementary tables. Genes are given as human symbols even where the study used another organism, and not in the table's order.

Column: 41598_2022_16458_MOESM1_ESM.docx-5-Subject
Caption: Supplementary Information
Genes (14): RPS23, PSMD1, RPS5, RPS17, RPS21, RPS15, RPS25, RPS19, RPS16, RPS20, RPS24, RPS13, RPS18, RPS26
